Paper: PMC5381566
Gene lists read by software from the paper's tables and supplementary files (Rummagene). Names were converted to human gene symbols, whatever the organism studied; row order is not kept.

Column: evx031.nxml--Gene
Caption: 0.92401, P-value < 0.0005; Cross CG × WL: r2 = 0.64690, P-value < 0.05, **table 2**  Expression Pattern of ASE Geneslog2(C/W)WDR7KIAA1328—b—cCEP78PSAT1MAN2A1CPLX1—dDNAJC21CTSL20.924010.000133
Genes (8): CEP78, CPLX1, CTSV, DNAJC21, KIAA1328, MAN2A1, PSAT1, WDR7
